Paper: PMC12073898
Source: Rummagene, which extracts columns of genes from supplementary tables. Genes are given as human symbols even where the study used another organism, and not in the table's order.

Column: ACEL-24-e14463-s001.docx-0-Gene_name
Genes (9): CDKN2A CXCL1 CXCL10 CXCL2 CXCL8 IL6 MMP12 MMP3 TP53
